Paper: PMC8381066
Gene lists read by software from the paper's tables and supplementary files (Rummagene). Names were converted to human gene symbols, whatever the organism studied; row order is not kept.

Column: main.nxml--Unnamed_0; main.nxml--Salt_Tolerant_Bacterial_Strains
Caption: 7%, 28%, 19%, 23%, 29%, 9%, 14%, respectively over uninoculated control under natural condition (**Table 6**)  Effect of Salt Tolerant strains on plant growth parameters under both stressed and unstressed conditionUnstressedRL (cm)CST4ST5ST6ST15ST16ST17ST18ST20ST22ST25
Genes (7): CADM1, CD82, CRYBG1, DENND2B, IL24, RECK, ST18
